Paper: PMC7368283 (part 1 of 2)
Source: Rummagene, which extracts columns of genes from supplementary tables. Genes are given as human symbols even where the study used another organism, and not in the table's order.

Column: pnas.1922692117.sd01.xlsx-Table_S1-Unnamed_16
Genes (2464): CDC40, SIPA1L3, CTU1, MRPL19, RBM20, PRELID1, ZNF814, STIL, TMEM150B, FNTB, PIK3R1, WDR19, MRPL50, FOXK2, CANX, PAF1, AQP6, STIM2, PTBP1, YWHAZ, DAAM1, TIMP2, UCHL5, ADO, KLHDC4, TPGS1, AP3D1, SLC71A2, BABAM1, TRIQK, PRMT1, TEDC1, CCDC85B, TEX14, PTRHD1, PHKB, MYH9, PUF60, RAB39A, LDB1, PPP1R3E, WASHC4, TMEM198, PIGP, IMMT, DEPDC4, TNFRSF21, TMEM14C, FBXL14, FBXW11, SMIM20, ANKRD39, MACROD2, SLC25A19, CAB39L, ZBTB7A, PSMD2, OAZ1, ZFP1, LYSMD1, EPAS1, HOOK2, RFX2, TUBB4B, SELENOH, CLMP, PAFAH1B3, TMEM115, SYNM, CTF1, UPF2, HNRNPUL1, QPCTL, PJA2, CAPRIN2, COX20, TBX6, LDHD, ADGRB1, PSMB10, MGAT3, ASXL1, NSG2, TNRC6C, GDAP1, GTF2I, KIDINS220, KCNQ2, RBM6, TYW1B, ROGDI, RPL41, ZFP64, PTDSS2, LSM10, KPNA2, CRLF3, ZNF582, DENND1A, FAM174C, BOD1, RXRB, SLC29A2, ZNF444, PSMG1, ID1, DGCR8, KPNB1, GALM, DNAJB12, SDE2, PLK2, ATOSA, RNASEH2C, SLC25A33, RAD17, APLF, GTPBP2, HDGFL2, SLC9D1, C19orf67, MAD2L1BP, WARS2, C2, PPP1R15A, UCKL1, ZNF263, XRRA1, DELE1, RELL2, SEC31A, LAMP1, ZNF454, DNAJA1, BET1, DNAH17, GCLC, EOGT, NOLC1, TMED9, BCKDHB, TFCP2, EFCAB13, DBN1, PANK3, ZNF112, SND1, MORC3, LETM1, C4orf46, PARN, CEP152, CBR4, DOT1L, TRMO, THEM4, DNAJC5, MORF4L1, PTMA, MRPL20, DYNC2I2, CCDC33, CFAP99, CPT1A, DDX51, TTLL4, MAFG, POLE, POLRMT, FYCO1, JMJD8, MLN, SHF, RPL36, TRAPPC2B, ARHGDIA, SPAST, SPEF1, CDK5R2, AP1S1, EEF2K, CHRNA3, SIRT1, CFAP251, RPS15A, LPO, PNMA8B, P4HB, MSI1, ACER3, NKIRAS2, CCDC57, SERPINH1, IDH3A, ATP8A1, RBBP5, GPHN, COX11, JUN, EEF1A2, STRADB, RNF10, DDT, SETD3, EXOSC5, CNOT4, TMEM97, RSPH1, ABT1, STPG2, WWOX, NDUFV1, ACSL3, BARD1, ATM, CHMP5, SYMPK, INO80E, C6orf62, DDTL, SLC25A53, FLNC, BRD2, PAFAH2, RALGAPB, KIF14, ATP6V1C1, CDC25C, ING5, RELL1, PTMS, KLHL8, ZNF584, WAPL, C1QTNF1, SLC25A32, TMEM263, TOP1, NHLRC3, SNX22, SMN1, ENPP7, EWSR1, ZNF285, TOR1A, TRUB2, POLG2, MYORG, SMARCAL1, SYNRG, RBP1, DNAJC17, UBE2S, CCDC71L, NXF1, ODAD3, KIF26B, RGS8, COPE, ZFP28, GPR84, PSMD11, ARL4C, PHLDA1, MICOS13, SLC2A6, SAXO6, AGAP1, WWP2, NIP7, TP53BP1, TRAF7, PPM1B, DDX59, SLC19A1, DTNBP1, KCNC3, MTREX, SNAPC5, IGF1R, CYLD, ASF1A, DCXR, CLXN, TIMM13, PDE3A, TRAPPC3, MEGF8, NAP1L1, CHIC2, OPA3, ARHGAP39, TMEM126B, IPO5, NOL11, RAB5C, MDC1, SLC25A46, JARID2, CSNK1G3, TUBB3, ZNF358, FEN1, STAG1, PARD6B, KLHL29, TARBP2, INTS14, CIB1, LIN54, LRWD1, DHPS, ITGAE, MPZL1, LAMC1, SLC39A11, SEC31B, ZNF691, ZNF461, UTP11, C12orf57, RSRC2, BANP, ARC, RAB1A, CRTC2, CC2D1B, ZNF837, NRSN2, PSMD4, H2BC26, MSL2, RASA4, PURA, HSPA5, DLAT, CSE1L, NUMA1, FKBP15, ANKRD13D, SAPCD2, ZNF391, ABCB8, BIN3, CARTPT, COA6, IGSF9, UBR2, MCRIP1, RPP21, NAPA, SEC11C, KIFC1, MADCAM1, NDUFB6, NEMP1, ZNF155, XPR1, NKTR, E4F1, PER1, TALDO1, CRK, ADGRL1, TROAP, KATNBL1, PER2, SF3B2, UACA, AAMP, CAMKMT, SYT5, CEP250, DDX23, GID4, MED27, RIC8B, RPS23, NFXL1, TMEM235, SPEF2, ZNF354A, TMEM147, KALRN, STK11, HSPH1, MRPL42, LLGL1, L1CAM, EPRS1, TMEM245, C19orf81, CD2BP2, MGAT5B, SPSB2, ACTR6, ALG3, FAM120B, NTHL1, PCK2, PRPH, SMIM24, ASIC2, SLC35H1, ZNF148, TLE4, SETD1A, LIFR, EIF2S2, ZNF473, DNM1, DHFR2, ZNF283, RAB8B, KCNG1, ELAVL3, MRPL48, SQLE, PEX10, XKR9, TCEA1, NUTF2, BRSK1, CMPK1, EFEMP2, KLF16, DLG2, AGFG2, MED12L, STAT2, SLC15A4, ST3GAL2, PCBD2, CDH8, PDXP, SACM1L, ZBTB1, AIRIM, SLAIN2, ZSCAN5A, AHCTF1, PMF1, PHF21A, MTM1, HNRNPA0, SMIM7, TMEM18, FKBPL, GTF2IRD2B, B4GALNT1, TOR1AIP1, LTAP1, ZDHHC14, PLEKHF2, PDE4DIP, ESRP2, ANAPC16, FOXRED1, SLC35B4, NR1H2, GATA3, CYB561D1, ENSA, TRIM26, RIDA, FCHSD2, METTL2B, ZBTB32, HEATR6, ZKSCAN5, ARPP19, MTMR3, PAPOLA, CCDC14, SLC17A7, KIF21A, CHKA, PFDN6, HDAC8, PGM2L1, TRAPPC2, MAP2K3, TMEM143, GRHPR, TRABD, REXO2, RIMS3, TNFAIP1, PMM1, TAF13, DRAP1, HBP1, BLOC1S3, GFUS, LTA4H, IFRD1, ARV1, ANKRD18B, FABP6, ORMDL3, INSM2, FBRS, DNAJB1, SNX3, GABBR1, COX14, RNGTT, ZNF449, VPS18, HNRNPLL, PLCG2, USP40, ING3, RPL18A, MAU2, ZNF749, NDUFS7, TNKS, TP53I3, PEAR1, ZNF200, ACLY, FBXL16, ECE2, SCAF1, RUNDC3A, CIRBP, ARAP1, NMT1, GPKOW, SRRM1, NME1, RPS19BP1, SFR1, SPEG, SLC38A10, HLCS, HDLBP, C2CD4A, PCSK4, CPOX, SUV39H2, ZNF428, CHEK2, SF3B5, TCF7L2, TMEM259, VDAC2, SLC4A3, STC2, DNAJA3, PIGC, PPAN, EDEM3, CPPED1, KRI1, TIAL1, EIF3B, NUBP2, NT5E, CDC6, ZNF583, IFT70B, ERCC4, DIABLO, BRD10, TUB, XRCC6, AFMID, NAB2, CCT7, PTPRH, CALN1, DLL3, DNAJB6, GORAB, UGT2B4, RABGEF1, IFRD2, GRK6, XPO6, FAM222A, MEF2D, ZC3H11A, MAZ, TMEM87B, UBALD1, HEXIM1, NUB1, TCEA2, GTF2A1, MYADM, TBC1D16, MYO9B, PCGF3, SF3A3, RRM2B, WBP2, PRPF31, CCDC117, RPN1, MSL3, KLF13, RDH11, DYNC1I2, VAMP1, TSPAN9, BCKDK, RANGAP1, CHMP4B, PROSER3, BZW1, CCDC188, SNUPN, SLC39A10, SETMAR, ZNF500, CAMK4, ENY2, DDX1, ZNF32, FLYWCH1, LSM14B, SLC25A25, RASA4B, SERTAD2, CALCOCO1, TUBG2, S100PBP, NAPB, TMEM50B, CRACD, PGK1, ZNF276, USP48, DOLK, DNAJB5, PICALM, TCEANC2, DIPK1B, PURG, KRAS, RHEB, MAP2K6, MVB12A, ODF2, KLHL24, ANKRD50, KBTBD7, SCAMP4, NFAM1, ZNF280D, CGREF1, RB1CC1, TNS1, REX1BD, UQCR10, TTLL1, PCM1, UBE2W, ALDOA, ZNF8, MUTYH, HSD17B4, TMC4, KBTBD3, WNT10A, TREH, RHEBL1, SIRT2, FANCC, CDON, MTX1, CLEC11A, RPL13, ROBO2, MORN3, EEF1A1, ZNF596, NUTM2A, NPHP4, STK25, ZNF782, G3BP2, EID2B, LIG1, C19orf47, LRATD1, CAST, TSC1, PTGES3, MED24, FAM133B, RGS5, RBBP9, PRMT5, EIF4E, TTYH3, ARL2BP, PGBD2, TARBP1, AP1G1, CELF6, CACYBP, SYT3, ZNF574, PARP2, GBA1, ATL3, INTS3, RPL38, UQCC4, POPDC2, PUS3, RNPS1, CLINT1, PDE4A, GPBP1L1, CREB3, LY86, UBE2Q1, VPS26C, ADAM17, SPTLC2, PDE11A, EIF2B5, KLHDC10, YY1, NUCKS1, ZBED8, RPS6KB2, HSD17B14, KLF7, MNT, CYP20A1, ALDH1L2, GGT7, KLF9, CMTR2, MAN2C1, ZW10, LANCL2, GPATCH8, ZNF414, IRF3, KIZ, DUS3L, TMEM217, EEF2KMT, ATG14, PIEZO1, SWT1, CRKL, ZRANB3, CASK, MPHOSPH9, RCN3, GPT2, CREBL2, MGRN1, CENPX, FCSK, MAK16, ZFR, RBM15B, LSG1, EIF3D, PABIR1, ATP5F1D, LAMTOR3, SIVA1, UBAC1, CLDND1, SLC37A3, NPTX1, RNASE12, FBF1, NBPF10, TIMM21, CHCHD6, ZBTB18, NT5C, SLC7A1, GSK3B, TPPP, UFD1, ZNF337, MAN1A1, STAT3, PYROXD2, ABHD2, NR6A1, PES1, SAP30, DGAT1, FTSJ1, MST1R, ZNF329, TBX3, VCL, DNAJC27, PPP2R5C, MEN1, CHD7, PPCDC, FAM216A, ANKRD54, CBX3, RMDN3, LCORL, ZNF419, DPP6, MARS1, TOB1, UBALD2, HCFC1R1, DHODH, ZNF221, CFAP184, EGR1, YPEL5, MYL6B, RFX5, USP5, CDCA2, CIPC, HAUS1, PGAP1, ZMYM5, USPL1, ERAL1, TBC1D31, H1-0, HEXIM2, TMEM102, ORC4, SMG1, KAT6B, IGSF9B, MTIF3, REXO1, OSCAR, TCF12, MEGF9, RALY, LARS1, CDC27, ARHGEF12, STARD10, SAC3D1, ZNF71, SERP1, CAMLG, C2CD3, USH2A, H4C8, KBTBD8, CNOT3, APBA3, GNGT2, NKIRAS1, POLR3K, ARHGEF1, SNX11, ADGRF3, DIMT1, LRRFIP2, ZNF841, COPS7A, ATXN7L2, NPIPA3, SMAD6, ZNF513, MTURN, UBE2V1, CCDC146, RASIP1, FBXO46, CFAP20, MTFP1, PTOV1, TEX44, ZNF45, ZNF829, BBS7, C1orf159, GRSF1, P2RY6, NICN1, WDR1, AAMDC, SPARCL1, CDK2AP2, LRIG1, STAM, UBE2H, TJAP1, MGST2, C9orf43, FAM78B, TTC7A, ARL6, POLR2E, CBX5, COX7C, PSMD3, RAB33A, ERI2, ZNF235, P3H4, WRNIP1, MFN2, ANKRD17, BBS12, RPS26, MINDY1, PXN, LIN7B, DYNC1LI1, DDIT3, TFEB, PHF13, PNPLA6, PIERCE2, RERG, SNX27, ZNF224, CHRNB1, TGIF2, SMARCD2, HECW2, ABCA1, CAPZA3, THOP1, CHAC2, TMEM39B, CWC15, OGDH, WDCP, TPPP3, ZNF668, TPSD1, POLR3C, ZNF417, UTP18, HUS1, KCNN3, SMARCAD1, SAMM50, ACTR1A, MRPL21, GNA12, PYGB, VASP, IZUMO1, ARMH1, USP6NL, CROCC, DNAAF3, FAM107B, DPP9, SLC30A1, MLKL, BROX, HSPE1-MOB4, ZNF383, XPOT, CALR3, PDCD10, MRPS23, VTI1B, CLDN20, ATF7IP, SNX1, MTHFD2, MED15, ZNF839, IRF2, RAB10, TRIM8, RPTOR, MRPS33, DYNLL2, ATP6V1H, ZBTB38, FARP2, ETNK1, HJV, CAPN10, HFM1, GPR108, FKBP2, CNOT1, TMEM127, HERPUD1, DYNC1H1, CD68, NANS, ZNF260, APH1A, ASTE1, SYNPO2, CLK2, GARNL3, VRK1, RAB5IF, GNB2, IZUMO4, MTUS2, PDLIM3, H2AC8, EIF5, GBA2, EPHB3, MBD3, SACK1D, CD248, FBXO9, NBN, ABLIM2, AP2M1, ZNF180, KRR1, ZNF599, SLC22A4, CMAS, SF3B1, GSTA4, ZNF529, ZDHHC17, NECTIN1, MRTFA, BOLA1, ZNF345, ZSCAN20, CAD, AOC1, TGDS, EDF1, PPP1R12C, HIP1, ATL2, PIM1, RAB3C, AUTS2, BRD3OS, OAZ2, KCTD21, N4BP2L2, CNGA4, COQ8A, BRMS1L, CCNL1, PMS1, AKR1B1, CDK19, TIMM44, BICDL1, MXD4, CEP112, CHRNB4, P4HA2, ARID5A, MRPL33, ZNF891, FAF2, RUVBL1, NAA60, NBEAL1, UMAD1, ATP1A1, ZNF565, NUP205, CISD2, GPR137, ARRDC3, SLC32A1, IGLL1, SIX2, CLEC16A, BUB1, YPEL1, PHF12, TLE3, ALDOC, ZNF101, WRAP53, DMXL2, KBTBD11, APLP2, UTP3, SESN2, TLE2, TEF, SKP2, FSIP1, CDK5RAP3, FASTKD1, RUMY1, HDAC9, PPRC1, TSSC4, ATN1, MAML1, PPIP5K2, POLG, RABIF, ATP1B1, RABAC1, PRRC2A, VPS25, RBL2, CTNNBIP1, NDUFB10, OARD1, SULT1A2, AEBP2, TRAPPC13, GCDH, ZNF213, MAP3K14, ZNF776, IK, CFAP418, USP39, SLIT3, CHD6, FEM1A, NDUFV3, MSH2, KCNH2, DYRK1A, PRKCG, ZNF587, AP2S1, GALK2, FGFR1, HNRNPL, LRRC28, MZF1, ABHD12, UBE3C, ALDH16A1, GAN, HNRNPD, ZNF226, ZNF879, POC1A, TOGARAM1, SLC30A6, SIRT4, KAT2A, CHST15, ZNF33A, CTCF, PPP1R13L, CERS5, GMCL1, MAN2B1, BCL9, PIP4P1, ZBTB8A, TMEM141, KIF3A, ROBO1, SENP7, NPRL2, SHKBP1, DTWD2, SH2B1, GATAD2B, DOLPP1, ZNF169, GPSM3, EXOC5, LRFN3, PDAP1, MRPL51, CCDC159, MKNK2, ATAD2, ZNF706, ZNF230, PABPN1, CAND1, DAXX, RFC5, PPP1R12B, DNAJC18, MARCHF6, ADGRB3, HSD17B12, SLC25A6, RPL23A, EIF5A, LMNB1, WNT11, UBXN6, RAB36, DPM3, DHX37, ZNF605, SUSD3, ZSCAN22, FAM193A, GLTP, ERP44, H2AZ2, PIGW, SDF2L1, GOSR2, RAMAC, TIMP3, RGS9, PPP2R5B, CTSE, SYNCRIP, SMPD3, E2F7, NUCLEOLIN, VAMP7, PIGU, BOD1L2, GTF3C2, KLF10, ATP5MC1, SPHK2, FBXO10, ENAH, MRPL34, ABRAXAS2, PPM1K, GUK1, QPRT, FNDC9, GRIN2D, CCDC191, ZNF628, PDCD4, FDXR, MRPS25, RPL7, SCN3B, ALG12, C6orf52, ITSN1, WNK1, KMT2B, ZNF549, MIB2, CCDC18, PLCXD2, KIT, PRKAB2, CBX1, LUC7L, PPIB, CSNK1D, GTF3C5, USP20, CDKL3, KPNA1, LRPAP1, ANO8, ZNF331, IQUB, SMAD4, ETF1, GLG1, SNAPC3, HINFP, B3GALNT2, GOLGA5, SAFB, KIN, L3MBTL1, DNAJC12, TEX10, SCAMP3, MCM2, DARS2, MTMR14, FAM168A, PRR14, HSBP1, HEY1, PLXNA1, HJURP, EBAG9, SEC61A1, SLC47A1, MRPS27, CCNB1IP1, SRRD, ESCO2, C11orf58, CA11, SCARA5, DCAF1, UNC45B, CRLS1, NPTN, AGPAT1, PLA2G6, CNOT11, RDH12, NCOA3, ZNF48, IQSEC3, DXO, SAR1A, TPM1, DEGS2, SMUG1, IRX3, FSCN1, LIN37, APOBEC3A, SAMD12, OR1F1, CANT1, SYT2, DNAJC14, SIRT6, ID2, ARSI, DGCR2, ERCC1, CTDP1, METTL23, TRIOBP, SMIM30, NDUFS3, PSMC4, MTTP, EIPR1, UPB1, ATXN2L, KIF20A, CERT1, SLC25A42, PHF1, NCOA2, SCRIB, METTL25B, ZCCHC8, CEP126, AUP1, WBP4, KDM2A, DMAC1, SRRT, ASB6, PHKG2, FASTK, MAP3K12, CREB1, NUDT13, TCAF2, BBLN, LPXN, MYMK, TEPSIN, ZNF416, CDV3, ARHGAP33, CHCHD3, IRF2BPL, PDE6D, RPS19, ST8SIA2, GFRA2, ZNF433, DMTF1, GGA3, GIGYF2, SDCCAG8, VPS50, CNOT2, DDI2, ACP6, AHCYL2, ZNF30, FIS1, PRKCI, RPGRIP1L, RAB6A, ARMH3, NOTUM, IRS4, NABP2, FMC1-LUC7L2, CLOCK, EIF2B4, ZNF91, ZNF586, PPP1R15B, OCEL1, SOCS5, ERF, CYTH2, NRBF2, TBC1D2B, MAPK8IP3, MRPL45, MR1, FSD1, TM2D2, PCIF1, NANOS2, BMPR1B, ZUP1, SNX19, TIGD1, HPCAL1, CUL3, MTSS1, RNASE7, CASTOR1, MPI, TXNDC9, DNAJB8, PNPLA8, HNRNPR, DTX2, RNF139, SPRY4, TUBGCP3, RBM12, SLC25A36, SLC27A5, TMEM160, CHD9, VAPA, USP36, ZNF268, CERS2, EXTL3, CTDSPL2, MDH1, NUCB1, CHD8, SH3TC2, TXNDC16, PEX26, COX7A2L, ODF1, CDK4, CNTD1, GCSH, EPS15L1, TMTC3, C16orf95, SNRPA1, PEPD, CYB561, ARMC5, ALOX5AP, CEP162, RCN2, TIPRL, PABPC1, EGLN2, ZFP90, CIAO2A, ASPSCR1, GOLM1, DESI2, LRRC74A, OTUD4, TSNAXIP1, IRF2BP1, LYST, IGFLR1, CRY2, DPF1, HAND2, TTC8, USP3, POLR1A, TOB2, ALG10B, MAFA, CYB5D1, INSIG1, S100A11, FAM177A1, FBXO31, MCM7, RARA, REV3L, KCTD2, OR6S1, CARM1, KMT5A, LMTK3, ATE1, RPL6, EIF1B, GHDC, ING1, POLR2M, MTR, DNAJB2, ATOSB, RTL5, CAVIN1, STX12, GET4, PNN, STN1, KHSRP, SIK2, ASPHD1, GAPVD1, KLC2, SERTAD3, ACAD8, RALGDS, WDR89, PI4K2A, ZNHIT2, OGA, CKMT1B, FAIM2, NTAN1, EPS8L1, DCTN4, TSEN34, IFT140, C11orf65, GGH, TBC1D23, ZNF181, HNRNPU, TIMM8B, PRMT6, MAX, CDC42EP4, CIP2A, SF3B6, PBDC1, CALR, CCM2, EML6, RC3H2, C19orf53, NOS1AP, RBM34, ZNF682, BUB1B, PIBF1, SGMS1, GART, PPP6C, TRMT61B, BTG1, CNPY2, LENG1, C9orf85, HNRNPH3, ZNF808, SATB2, PARP16, YIF1A, MEPCE, AAAS, IRF2BP2, TRIM27, BICD2, STRIP1, ZNF140, RPS6KC1, HRC, EFNA3, MTMR12, ZNF318, KBTBD6, NEFM, ATR, TBC1D10B, PPM1L, SEL1L, EIF2AK1, ACBD6, DNM2, RMDN2, ZSWIM6, MMD, PRMT7, MYL5, PIP4K2B, CPAP, ZNF768, SREK1, RPS12, PCLAF, CACNG7, LYRM2, DERL1, TMEM63B, PATL1, DLG4, NAA80, MED16, MRPS14, HAUS6, POLR1B, CAMTA1, MRPL46, AKAP8L, HIGD2A, MRPL24, FAM163A, PDIA5, MYT1L, RNF44, TTI2, NAV1, RPL13A, BARHL1, MAP3K10, SLC16A1, SGO1, ARHGEF11, MLEC, ZNF354B, ZNF717, CDH23, IFT122, RAD50, PKMYT1, AGBL5, NADK, DFFA, ATG4C, SBNO2, EIF5A2, PPM1A, UNC5C, SMARCC2, EMILIN1, SLC20A1, RIMOC1, M6PR, RPS21, DPM2, ARFRP1, CPSF4, SLC27A4, FKBP5, ARHGAP5, IPO4, MRPL38, AKTIP, ZNF790, ZNF606, FIRRM, ZNF684, THAP12, AHSA1, CEP135, TSTD2, DOK4, ZNF133, SLC16A7, SULT1A1, KIAA2013, SLC6A19, TFG, CCDC190, KRT36, PPP2R1A, TLE6, FEV, MAMSTR, PRR7, LRRC24, TBC1D2, BIVM, ANKRD11, ETV4, PLLP, FAM227B, GPX6, PDPR, FTSJ3, CAPNS1, ZC3H4, XKR6, UBE4B, THAP4, GABPA, E2F3, BDH1, PRRT1, ZNRF3, NDRG1, RAP1GAP2, SMIM10L1, BIRC5, SLC6A6, COQ2, ARID4B, ALK, IFT70A, CGN, STAU1, STARD4, FTL, SNAPIN, ARHGAP26, SPTBN4, ZNF286A, MITF, EXTL2, TRIM38, UBE2D1, EVPL, UBL3, MTRF1, ELL, DBNDD1, FOXRED2, RAB40B, IPO13, BDP1, ZNF420, ELF2, HMGN1, SCAF11, TTBK1, EVI5, NUP153, SGF29, EMSY, ZNF17, DHX30, NUDT9, ACTR3, WDR12, CCDC90B, KAT7, ZNF277, ZBTB22, RPLP2, LGMN, DEAF1, C1QTNF3, LRP6, BUB3, KCTD5, COPS4, GSK3A, HES6, ZNF687, CHCHD4, APBB3, PAK2, CRISPLD1, KATNB1, SLC28A2, NUS1, MREG, ZDHHC11, HIF1AN, TRPC4AP, GTF2E2, TMEM11, ZNF550, MAPKBP1, PLEKHA1, TIGD4, MCCC1, CHD4, CORO1C, ATAD3B, GON4L, ILF2, METTL13, INPP5B, PPP1R37, COG2, MRPS16, NRXN2, PLEKHA4, CNBP, THAP11, TENT4A, DDIT4, SBK1, ZNF568, CDC25A, ENTREP3, RPS6KA5, GYS1, RPS2, SERBP1, CFAP69, PLEKHO2, AMMECR1L, NOTCH3, ZNF136, SUGCT, MRFAP1L2, SQSTM1, GBF1, STXBP3, ZNF527, HMOX1, TAF1C, BICRA, SOX4, HYKK, ARHGAP17, IFTAP, NABP1, RNF6, SRF, ZNF736, DNAAF2, FBXL19, PC, STARD5, PTPRS, ZNF280C, ANG, PRRT4, RAB3A, IRGQ, ZNF26, SWSAP1, B3GNT3, PLCB1, IER5L, METTL15, NOS3, BRMS1, C19orf25, FOS, LRBA, SLC38A2, PRAF2, PEX2, ODR4, SF3A1, ZBED11, IER2, LARP4B, CENPN, SKOR1, WDFY2, MEMO1, CORIN, HMGN4, AAK1, ZNF184, ZFYVE27, CLDND2, RALGAPA2, EPN1, ATP4A, PDP2, SCAMP2, HSPA13, PRR16, ITPR1, DAZAP1, ZNF548, ABCC5, PCMTD1, TNRC18, NDUFA11, MSMO1, ZNF343, RAB33B, SMIM14, NRN1L, SIN3A, CHPF, MMAB, GM2A, RAC1, BMS1, PHF3, ADSS2, RUBCN, MOB1A, PRIMPOL, PALS1, VGF, SMNDC1, SEC61B, CSNK1A1, NCOR2, ZNF287, PDIA4, PPP1R11, RAB1B, GSTZ1, MROH2B, RALBP1, TUBB, ARMC9, ACACA, PIK3CB, HACE1, SCML4, CCDC150, CNOT8, CPEB3, ATG4A, TOMM40, PANK4, SPATA20, POM121C, CEP89, HAND1, OIP5, APOBEC3G, SLC25A29, RRBP1, MRPS31, DPH2, POLR2H, CARS2, ZSCAN18, NDC1, C12orf76, POFUT3, HAAO, ARHGAP12, DUSP12, ZNF764, TNPO2, YWHAG, ZMYND12, CKS2, KEAP1, MAP3K3, KRABD3, JTB, RAB29, ZSWIM8, KMT2A, ZXDC, CILK1, TMEM108, ATP6V1F, PRSS22, GRK4, AP5S1, ETS1, SPRING1, XPA, EIF1, ATP13A1, ZNF302, CRY1, FLVCR1, ELK4, ZNF875, SULF1, EIF2D, ZNF385C, WFS1, NFATC2IP, ZNF223, ARL6IP1, UBTF, IRF9, ZNF774, HMCN1, DCUN1D4, RIMBP2, PITRM1, ARL15, THRAP3, POMT1, CNIH4, SNX16, GTF2IRD1, PICK1, PSMD8, PDZD2, INO80, GARIN5A, RMP64, PHLPP1, SGTB, TIMM22, NT5C3A, EAPP, TMEM109, PTPA, CASZ1, RGL2, GTF2H4, SPATS2, MTA2, GOLGA2, LMNA, ZNF446, MOB4, SP7, PHTF2, DCLRE1C, NRDE2, SUPT5H, ZNF335, THTPA, KIF20B, SIRAL1, DBP, KIAA1191, IRF5, RBM12B, ALDH6A1, CDK5, CLDN12, ENTPD7, ADGRG1, RBM5, NPL, HES1, WDR81, RELT, CENPT, ACAP2, GPR39, RNF7, PEMT, ELOB, PUSL1, GCAT, POLN, PDCD6, DIDO1, HSPA1A, RDH14, TFAP4, RRP7A, IBA57, TIMM23, CFAP68, AMPD2, ZNF83, MSRB1, EEF1B2, AKIRIN2, SFXN1, RNF225, RAB7A, RFC2, RNF166, XPO1, GEMIN6, SCAND3, DBH, NTMT1, SLC7A5, NCLN, B4GAT1, VPS35L, ZNF460, MAF1, CELSR1, RUMY4, CEP97, SNAP23, SORL1, CDK8, DAZAP2, PPP6R1, CSRNP2, RNF40, COXFA4L2, MOSPD2, TOR2A, METTL8, AHCY, GRWD1, A1BG, BTN3A2, ZC3H10, TSC22D2, NR2F1, APTX, FMNL2, TRMT2A, ABL1, TBX2, PACRG, ZNF629, SP1, NPM1, SLC38A9, LIPT2, TMEM186, WBP1, NOL4L, ABCF2, PPP1R14B, PI4KA, BAHD1, AMN1, CCP110, BAK1, FOXN2, TRIO, SRSF2, LETMD1, MRM1, KANSL1L, LAPTM4A, USP22, DDX5, CKS1B, UQCC1, RABGAP1L, CCNT1, ZNF524, WDTC1, FRYL, FH, HDAC6, CYBC1, LASP1, DBT, LZTR1, CHGA, ATP5MF-PTCD1, BCORL1, PPP6R3, FAM76B, ARL6IP5, MRPL54, U2AF1L4, PSME3, CLHC1, LAMTOR4, DDX50, ICE1, MPC2, KIF26A, H3-3B, CLIP2, PARD3B, PYCR3, GRN, XRN1, FAM78A, ASXL2, ELOC, SREBF2, SNTB1, SNX5, ABCG1, KIF2C, EMP3, ZNF573, HSPA2, MEIS3, PA2G4, SUCO, CCDC9, NQO1, TXLNG, SRCAP, SNRNP70, GINS3, RLIG1, PSKH1, BRD3, TERF2, ABCB10, CCL17, TUSC2, TMEM106B, RNF168, TAOK2, IQGAP3, CSDE1, HDGF, ZBTB7B, YIPF3, SLC6A15, RSBN1, ASGR1, COQ10B, CARS1, MRPL18, CBX6, ZNF554, ZFP37, AZIN1, CFAP73, PPARGC1B, NEU1, BLTP1, MTMR6, NEURL4, IPPK, RAD52, NOC2L, ZNF239, SH2D6, NEDD8-MDP1, CCDC12, KCNG4, ZNF256, TAB1, RAD23B, ZNF569, CSPG4, LRRC37A3, UBAP2, GAP43, LAMTOR2, EIF2B1, MTRF1L, SKA2, SLC35E2B, DCBLD2, AKAP8, ELP6, PEX12, STUB1, YWHAQ, TDRKH, RPP40, POMZP3, LUC7L2, PRPF19, PRSS53, KAT8, AP4B1, ZNF354C, DDX42, PHB1, ZCCHC24, TRIB1, LRIF1, CFL1, ZNF79, TAFA2, AKAP12, CBX8, SNW1, TSKU, METAP2, RBL1, TMEM214, DYRK1B, DNM1L, KLHDC3, SIRAL2, TRIM7, SHANK2, PTGR2, FAM3A, AP4S1, TNP1, OS9, GPBP1, PTPRN2, ADAMTS9, SAMD4B, CKMT1A, LRRC51, XRCC5, WDR43, EI24, TRIR, NDUFS8, CLK1, ZNF770, EMG1, INTS9, DNAJC22, PKNOX1, HAGH, MAP2K7, PELI1, CALM1, GPX4, CLP1, EXOSC8, SYNPR, PHOX2A, HIKESHI, HSPA6, OGFRL1, SMIM13, TPRN, CBLL1, ZNF84, DERL3, ST3GAL1, SAMTOR, NRL, ZNF24, ADARB1, RETSAT, UBE2D3, GSR, JUNB, JOSD2, BTRC, GPAT3, ACOX3, SLC6A2, AKAP6, PHF23, SLC50A1, SNRPD3, SMIM15, DNPEP, ABCF3, POP5, ZNF227, GATB, ZSCAN32, EAF2, BCDIN3D, FER, POLR3E, UQCC6, MXI1, ASNS, AIP, INPP5F, STRADA, METTL26, GSPT1, BCAT2, ZNF284, CEP128, ALKBH8, SOX12, LMNB2, PAICS, SART1, RHOB, TSACC, SASS6, FAM53C, GTF2IRD2, KCNK9, FBXL13, TBCB, RPE, CSTF3, NBPF14, DIP2A, METRN, PRTG, GFRA3, RAPGEF1, ENOX2, CYTH1, CCNH, NHLRC4, CAPZA2, RMND5A, ZFYVE1, CYCS, ACADVL, AP1B1, DDX39B, PRSS16, DENND4A, P4HA1, ZNF37A, MED11, UCP2, SKIL, FDPS, DSTYK, ALG14, CORO2B, PNKP, ATG2A, TMEM107, CEP164, GSE1, DDX20, LNP1, CDC14A, GPRC5C, SSR1, DROSHA, CLK3, RPIA, RCBTB2, AGA, VEZT, SLF2, CLPB, RUNX1T1, RPS13, RAMP1, ZNF121, B9D1, RFC3, TMEM132E, ZNF74, ZNF530, YTHDF1, CWC22, TTC33, MACROD1, ZNF2, TPX2, KATNAL1, ZC3H12C, BTBD19, STARD9, C12orf43, TMBIM6, ZNF850, OR2V2, SESN1, AURKAIP1, NXPH3, PGP, PPP4R3A, IST1, TBX20, ATP5PO, ZNF451, DNTTIP1, ATF1, ZNF575, PAIP2, KLHDC8A, L3MBTL2, IGF2BP3, HHIPL2, LCLAT1, TIAM1, PSMB3, HDIP1, ZBTB20, MRPL23, SRP9, EDC4, CCDC163, ZC4H2, ZCWPW1, EIF3CL, WDR74, RAB11A, CSNK2B, PSMA6, PKN1, SNRPE, GGA1, ZNF692, ICAM3, TDG, GGNBP2, CADM1, NGFR
